Paper: PMC8168621
Gene lists read by software from the paper's tables and supplementary files (Rummagene). Names were converted to human gene symbols, whatever the organism studied; row order is not kept.

Column: v1.xml-Table_1-Protein
Genes (17): IRF7, TRAF2, RABAC1, TRAF1, TRAF5, TNFAIP3, TRAF3, RNF31, CD63, TRAF6, FGD4, VIM, ZMYND11, SLC2A1, PDK1, TNIK, TRADD
